Source: Rummagene, which extracts columns of genes from supplementary tables. Genes are given as human symbols even where the study used another organism, and not in the table's order.

Genes (8): GAPDH, RIGI, IFIT1, IFIT3, IRF9, MIMS2, STAT1, IFIH1
Column: 41419_2025_7375_MOESM2_ESM.xlsx-Sheet1-Table_S1_The_gene-specific_primer_sequences_used_in_this_study

Genes (5): IRF3, IFIT3, MIMS2, IRF9, STAT1
Column: 41419_2025_7375_MOESM3_ESM.xlsx-Sheet1-Table_S2_siRNA_sequences_of_genes_used_in_this_study

Genes (111): FBXL7, FARSB, ITGA2, NREP, PERP, ID3, RIGI, DYNLT1, TNFAIP3, GBP1, RIPK1, TCF3, TENT5A, SPSB1, OAF, HSDL2, CREG1, H2BC12, SDSL, HSPG2, DSP, IRAK4, MICB, SERPING1, RPL13A, TDRD7, DDR1, H2AC19, ZNF664, PRRG4, MX1, NLE1, FAM43A, H2AC6, VAT1, SAMD9L, JAG1, IFIH1, ITGA5, MASTL, SAMD9, TGFB3, FNBP1, ARHGEF6, SYTL4, MIMS2, UBN2, IFIT3, NLRP3, BAHCC1, IMPDH2, STX16, RAD9A, RIPK4, TNFRSF1B, USP18, CDKN1A, CEP20, MLKL, EEIG1, EEF2, B4GALT5, SSTR2, STAT1, LGALS3BP, AP5B1, EIF2AK2, GRIN2B, ATP10D, OAS3, IRF1, HLA-C, HELZ2, B3GNT3, IFI6, IL32, MDGA1, ZNF620, IL7R, BTN3A3, DDX60, PARP14, PARP9, ABCA1, TNFRSF9, SETD7, EIF3F, RABEPK, ZC3HAV1, HERC6, RNF213, SAMHD1, VOPP1, FRMD8, ABCA7, PARP10, CDK14, BTN3A2, BIRC3, IFIT1, ATP5PB, RACK1, IL22RA1, ISG15, PLK2, NID2, SETX, ODC1, IFIT2, IRF9, BTN3A1
Column: 41419_2025_7375_MOESM4_ESM.docx-0-Gene_Names

Genes (136): SLC25A6, CSE1L, PCBP2, VPS16, TUBB3, NUP155, PRKAA1, PPIL1, EIF2B4, TUBB6, TUBB8, NCAPD3, CAND1, VPS41, MTHFD1, TNPO1, MCM7, SCD, SMN1, SAAL1, NPEPPS, PPP2R1A, CLPTM1, PRMT9, ATP5F1B, YWHAE, XPO4, USP5, DNAJA2, VDAC3, PSMA4, CKAP4, BAG6, PPM1F, PPP4R3A, RABGAP1, ALDH3A2, TBC1D2B, ACSL3, DDX20, STRAP, NUP205, HK2, TBC1D5, RNF213, IPO9, NCAPG2, IPO5, MTCH2, NBAS, NUP107, ARFGEF3, GEMIN5, VPS33A, INF2, PPP6R3, DDB1, ANXA2, ERLIN1, XPOT, ARFGEF1, MMS19, AIMP1, TNPO3, IPO8, EIF2B2, ARMCX3, PCNA, TPM4, CTPS1, PPP2R2A, GEMIN4, CUL7, TCP1, MIMS2, KPNA2, HLA-C, PHKA1, ACP1, MDN1, XPO5, WDR6, HSP90B1, SAMM50, TOMM70, USP9X, ATP1A1, THADA, RPN1, AARS1, PPM1B, MON2, DNAJC7, SMC4, GCN1, SPTLC1, SLC25A13, PPFIBP1, CPSF3, SMC2, ATP2A2, NUP160, ESYT1, TUBA1C, PCBP1, PFAS, YWHAG, OPA1, UQCRC2, NUP188, HUWE1, NUP85, ZW10, RANBP6, SLC25A3, CCT8, LTN1, UGDH, EIF2B1, DHPS, VPS18, MCM3, IPO11, OGA, HCCS, FRYL, EIF2B3, XPO1, DNAJA1, GBF1, TARDBP, STOML2, ERLIN2, EIF2B5, TBC1D15, USO1
Column: 41419_2025_7375_MOESM5_ESM.docx-0-Protein_name

Genes (5): MIMS2, IRF9, IFIT1, IFIT3, STAT1
Column: 41419_2025_7375_MOESM6_ESM.pdf-8-Fig_4D; 41419_2025_7375_MOESM6_ESM.pdf-9-Fig_4E

Paper: PMC11791038
